Paper: PMC8470007
Source: Rummagene, which extracts columns of genes from supplementary tables. Genes are given as human symbols even where the study used another organism, and not in the table's order.

Column: pharmaceuticals-14-00929.nxml--Formulations
Caption: system composed of various percentages of P-188: HPMC: STA mixture (F6–F11) as listed in **Table 2**  Controlled release polymer matrices containing various drug to polymer percentages with the addition of HPMC and STAF6F7F8F9F10F11
Genes (6): ATP5PF, F10, F11, F7, F8, F9
